Source: Rummagene, which extracts columns of genes from supplementary tables. Genes are given as human symbols even where the study used another organism, and not in the table's order.

Genes (6): BTLA, CD276, CD96, CEACAM1, TIGIT, VSIR
Column: fonc-13-1153066.nxml--Checkpoints
Caption: We present a list of drugs that have entered clinical trial (223, 227–230) in **Table 8**  Current ICI drugs in clinical trials (not yet approved)LAG-3TIM-3TIGITVISTACEACAM1B7-H3CD96BTLAKIRsCD94/NKG2A

Paper: PMC10211342
